Paper: PMC10319212
Source: Rummagene, which extracts columns of genes from supplementary tables. Genes are given as human symbols even where the study used another organism, and not in the table's order.

Column: mmc4.xlsx-TRB_index_clonotypes-SampleId
Caption: Table S3. The summary of disease clonotypes in TRB, related to Figure 1
Genes (8): HTR1E PSMD1 RPS21 RPS23 RPS24 RPS25 RPS27 RPS28
